Paper: PMC7898322
Gene lists read by software from the paper's tables and supplementary files (Rummagene). Names were converted to human gene symbols, whatever the organism studied; row order is not kept.

Column: GLIA-69-1053-s003.xlsx-human_homologs-Table_S3_Human_homologs_of_mouse_PMD-related_genes
Caption: the 50 PMD‐associated genes in mouse microglia, 31 have a known human homolog (Table **S3**)  Table S3 Human homologs of mouse PMD‐related genes  Click here for additional data file
Genes (31): ALG14, ANKRD39, BBS10, CIRSR, DNAJB5, DPY30, FKBP3, GNA13, GOLPH3L, HLA-DMB, IKBIP, MPV17L, MT-CYB, MT-ND1, MYO18A, NT5DC3, PAXBP1, PCMTD2, PIK3C2B, RPS23, SAG, SEPHS2, SMURF2, STK11, STXBP1, SUMF2, THEM4, TPT1, TRIB1, VGLL4, ZNF878
